Paper: PMC7895946 (part 1 of 2)
Source: Rummagene, which extracts columns of genes from supplementary tables. Genes are given as human symbols even where the study used another organism, and not in the table's order.

Column: 41398_2021_1256_MOESM6_ESM.xlsx-a_Der1_cortex-Unnamed_2
Caption: Supplementary Table 7
Genes (2320): PFKL, PAM, H4C1, UBR4, ATP2B2, RAP1A, REPS2, DNAJA2, HCN1, NSFL1C, PLCB1, CMPK2, COXFA4, MAL2, RPS5, TAOK2, PICALM, RPS11, SYNCRIP, EXOG, VCP, ATP5PD, HAPLN4, PAK2, PA2G4, ACOT13, CLIP1, RAPGEF2, GLG1, ACTBL2, PRPSAP2, DCLK2, GNB5, BCAT1, ELAVL4, ANXA6, SDHC, GPD1, KIF1A, VGF, GNPDA1, PURB, PPM1E, ACSL6, HNRNPA2B1, DLG3, COPS8, TMEM33, ATG3, UQCRQ, GATD1, SLC4A1, HSPA4, VCAN, NAPG, GCAT, FKBP3, PSMC3, SFXN1, PTPMT1, TLCD1, SLC30A3, DNAJC5, PSMD8, SHANK2, RAB4A, ACHE, LANCL2, MTARC2, STX6, RUNDC3A, FAM162A, LACTB, ALDH3A2, AP1G1, ADCY1, AHCYL1, SLC25A22, NOMO1, OLFM1, PPP3R1, AK1, STRN4, CRYZ, ALDOC, WDR37, RP2, QKI, ISCU, RPS25, ARHGAP26, PURA, STX12, RHEB, KCTD8, SCN2A, RPL18A, SFXN5, SPIRE1, DAGLA, ARHGEF7, MTPN, FUNDC2, CYB5A, FIS1, C2CD5, SHISA4, TTC7B, AK4, ITSN1, STIM1, COTL1, NAA25, PTRH2, DRG1, ELMOD1, SMAP2, MCCC1, SLC8A1, CADPS2, ECI2, LLGL1, TMED10, GPHN, NAP1L4, RPL24, PDCD6IP, ALDH2, LSAMP, ACACA, LRRC4B, RNF11, DAAM1, KPNB1, CSE1L, AGAP3, EIF4A2, LRRC4C, PDXK, CCNY, EPRS1, NECTIN1, MYL6, FLOT2, PDPK1, RHOT2, PDHA1, LIN7C, LAMTOR1, HERC4, HSD17B11, INPP1, TNPO2, PDK3, ARHGEF2, RAB2A, PSPH, GBF1, TPD52L2, PRKACA, ARF5, PSMA3, AKAP10, HSDL1, MLEC, PDXP, MGST3, GRM1, XPO1, SEPTIN3, ASPHD2, SLC39A10, DYNC1LI1, HADHB, LYPLA2, ATP5MG, SLC17A7, KCNIP3, SPARCL1, NUDT16, FAM177A1, MAPK8, GNAL, EXOC7, HUWE1, ACAN, SLC30A9, ADAM11, SYT11, PLP1, DBI, DDI2, FH, LAMTOR3, ITM2C, AGAP2, CLASP2, HDHD3, PFKM, CUL3, TARS3, GNG2, TBC1D10B, PCDH1, BRINP1, PDCD10, PPIA, ENPP6, GABRA5, EPS15, CD44, TRAP1, STX7, CPT1C, SV2B, CACNA1E, TEX2, GBA1, RPL22, VTA1, SIPA1L1, MAP2K4, DOCK3, BCR, EEA1, CADPS, ABLIM2, SLC4A7, ACO1, FMNL2, LCMT1, VPS28, MCCC2, MTMR1, GLTP, FGF12, PREX2, SLC1A1, RAB14, RB1CC1, FAHD1, GRIA2, LIN7B, STXBP3, MIEN1, PGLS, CST3, ASAH1, ACADL, COQ5, SCN1A, CAMK1, STT3A, ATG2B, DYNC1LI2, SND1, ABCE1, TRNT1, SNX3, IDH1, CROCC, PHACTR1, KCTD12, UPF1, GPT, GCDH, TOLLIP, MTFP1, FYN, PRKCB, SNX2, DNM3, KCNIP4, CHP1, PRPS2, PHYHIP, AP2A2, CKB, KCND3, SEC24C, MTHFD1L, SUCLG1, CKAP4, CHID1, GRM2, HSPA9, NGEF, PSMA2, CHMP7, ALDH9A1, ARMC6, CTTNBP2, PRKAR1B, GABRB2, GPR37L1, PGM2L1, LAMP1, CLCN6, PGAM1, GMPS, COMT, PHGDH, ABLIM1, PSMG1, MT-CYB, ALB, SYT1, TUBB4B, RCN2, GPD2, EEF1G, RPL12, NDUFB6, EIF3B, TPP2, SOD1, PSMD3, FAM171B, CADM4, GABRA2, ABHD12, RPN2, PHB2, GSTK1, SRR, RAP2B, ATP6V0C, STUB1, KCNJ4, DIS3L2, ACSBG1, TMX4, GABRB1, ATP1A3, NME1, PDCD5, OXCT1, MICAL3, UBAP2L, CAMK2B, MAPK1, IPO5, MRPL22, EXTL2, NDUFA2, DDX1, GDAP1L1, SNCB, CHMP6, CRKL, NDUFS5, PRPSAP1, BIRC6, CYCS, CLTB, COPS4, NDUFAF5, ARPC5, TSN, VAPA, OLA1, NDUFAF4, MYH14, EIF3D, SYNGR1, NDUFS6, ADGRL3, ECHS1, ISYNA1, PRKACB, EIF4A1, MCRIP1, ACAA2, EIF3F, LGI2, HSP90AB1, TPM3, FABP3, SCN1B, RAB7A, SLC7A14, RPS28, RAB3GAP2, CCDC22, CACNB4, CHRM1, MTFR1L, CAMSAP3, FARSB, EFR3B, AGPAT3, BCAN, NCAM1, SLC7A8, CRYM, CYC1, SLC6A7, RPS6, RAB35, TMEM63B, RPS8, ATP4A, BAG6, BMPR2, ATP8A2, MIF, ABHD16A, PPT1, VKORC1L1, MADD, GDE1, LMAN2, TLN2, GNAI1, HEPACAM, TRIM32, NAGK, IMMT, FN3K, TSPAN7, GOT1, RPS19, ARFGEF1, SDHB, MAP1A, SLC39A12, SH3GLB1, SPR, AP2A1, STK11, ATRN, AIFM3, CPNE6, PDE10A, HSBP1, FXYD6, USO1, CNOT1, UBE2M, OSBP, SORL1, EPDR1, CDH2, FAAH, RPS23, MARCHF5, CAMK4, PDE1A, ACAD9, NTRK2, NAPB, MPP3, ARHGEF9, MYADM, TTLL12, NDUFA6, SEPTIN8, NDUFV1, RAB21, ADCY9, VPS11, CAMK2G, NLN, AKR1B10, PGBD5, GRIN1, ARPC1A, SEZ6L2, PALM, KCNJ10, DNM1, CLIP2, AP3D1, PSMA1, LASP1, CCT8, L2HGDH, SLC25A12, THNSL1, PSMD7, HDAC6, SLC6A9, SOD2, HSP90AA1, MPP2, TRAPPC10, TMEM11, NPTN, GPR158, CACNA2D3, EIF5A, IL1RAP, ECHDC1, CNPY2, RPL7, TOM1L2, STXBP6, ATAD1, PTPRZ1, CAMK1D, ACBD6, OGDH, LXN, RPS16, PLCH2, ATL1, NWD2, IST1, WBP2, IDH3G, CDIPT, NFU1, CFL2, ABHD6, GABBR1, IGSF8, PIP5K1C, RPLP2, PSMB3, CNNM1, YWHAH, ADCYAP1R1, USP9X, AKAP5, MAGI1, WDR7, PLXNA4, GANAB, KDSR, RNPEP, LRRTM1, CARMIL2, SYT2, LRP1, ATPAF1, SFXN3, GRIA3, VSNL1, ACTR3B, MCEE, INPP5A, PPFIA2, CC2D1A, SLC1A2, LDHA, NT5C, SLC38A3, RABGGTA, HADH, TXNDC17, RPS10, NDUFB10, RARS1, NDUFA12, HSPA8, TOMM22, AACS, WFS1, DCTN2, PCSK2, PTDSS2, OCIAD2, GDI2, CDKL5, APMAP, CDC42, TMX2, MINK1, VPS45, WIPI2, COQ9, PDIA6, GNG13, TMEM132B, PHYHIPL, APOOL, RNH1, VDAC2, CDK5, PRRT3, BSG, GRB2, TCP1, SGIP1, ANKS1B, SMS, GPC1, TIMM22, GNG12, ADCY2, PEX5L, KCTD16, SHROOM2, NDUFS1, IFT81, SRI, ASTN1, GRHPR, HSPA2, EIF4G1, SLC25A4, STK25, DCTN1, NEDD8, RRAS, NDUFB9, CIT, HSPA4L, HGS, ADSL, NDUFA5, NDUFB4, CPNE1, EPB41L2, GCLC, HEXB, PCYOX1L, EEF1A2, ATCAY, VTI1B, ESYT1, PRKAR2B, HSPBP1, AK5, GGA3, SHISA7, PACS1, IRGM, RAPGEF4, DPYSL5, PRXL2A, TPI1, ITGAV, CORO2B, CYP46A1, FABP7, LYPLA1, CRIP2, ACAP2, IPO9, SH3GL1, DCUN1D3, EMC2, ACADSB, ACTN2, MRPS9, SVIP, APBA1, CAND1, MYH10, ARFIP2, DRG2, UQCC1, AKR1A1, BDH1, CNKSR2, PRRT1, GLRX3, SYN1, SNAP47, SLC4A3, COA3, SLC25A46, PRICKLE2, DYNC1H1, HNRNPK, PCCB, NIPSNAP3B, SNX30, RIDA, HAPLN1, LETM1, NAXD, ADD1, SPTAN1, CTNNA1, ANXA5, RAB11FIP2, HSD17B10, CPLX2, FABP5, CTNND2, VAT1, DNAJA1, ADAM23, ERI3, SLC25A1, RCAN1, RGS7, ASNS, NDUFA3, ATP6V1D, LTN1, SLC27A1, PLBD2, ELOC, HSPA12A, PPM1H, RPL6, GPX1, DDAH1, RPL23, DPP10, NDUFS3, CCT5, CDC50A, ADK, NDUFA10, GOT2, AAK1, PRDX1, EXOC5, SPRYD7, EIPR1, CPLX1, HSD17B4, PAFAH1B1, LZTFL1, LRRC8A, CALB1, SHMT2, MBOAT7, RAB10, APOE, SSR4, GSK3A, RABIF, SLC17A6, PACSIN1, AP3S1, PAFAH1B3, TMEM35A, NCEH1, NHERF1, RAB12, AGFG1, GABRB3, EIF4B, DMWD, GLOD4, SCN2B, TMEM121B, SNAP25, TWF2, FBXL16, OGT, MT-ND2, NECAB2, ILDR2, REEP2, SEPTIN9, GNB2, CNP, CAPN2, SLC5A3, HMOX2, MACF1, RPL5, DPYSL4, PDE1B, NAT14, PPID, UGGT1, CORO1C, PPP1R21, UGP2, CAPZB, DNM2, PPP3CA, PITPNC1, LRRTM4, NCKAP1, RAB3GAP1, GOLGA5, PITPNM1, MDH1, MYO18A, SORCS3, GRIPAP1, PRMT8, PPME1, GCSH, EMB, KCNA4, BLVRA, PFN2, AMPD2, MAPK3, FHL1, MYH9, VPS51, FN3KRP, CYB5B, NFASC, SYNE1, PTGES3, MT-CO2, GSTZ1, LIN7A, UBE2K, MRPS23, FAM171A2, SH3GL2, NUDT3, RPS20, SLC24A2, SPTBN4, NDUFS2, COMMD10, GPM6A, ABCF2, UBE2O, ATP6AP1, HDDC2, CAPN5, PSMB7, REEP5, ENTPD2, TIMM10, SLC44A1, MUL1, TUBB2A, VPS16, HAGH, SMPD1, OGA, SLC6A17, HIP1R, CACNB3, CA2, XPNPEP1, AP2B1, RASA1, GET3, TIMMDC1, SCRN3, AGPAT4, FERMT2, SLC16A1, NDUFB11, ACOT7, ARHGAP5, PRDX2, SERPINE2, NDUFA9, FKBP8, EPHX1, ARFGAP1, BCAS1, MAPRE1, PARK7, ICAM5, MDP1, TRAF3, ARHGAP35, MRPL49, RAB8B, PRKAR2A, AP3S2, ANK3, PSMC2, PLPP3, MCTS1, ANK2, HSD17B12, PTGES2, UQCRC2, FXYD7, CISD1, PRKAA1, PTPN1, BPHL, IQSEC2, APPL1, APEH, SH3BGRL, KIF13B, TUBB4A, SYT7, SLC25A51, INPP4A, PTPRN2, SCCPDH, SNX4, USP7, AP2S1, GRK2, CAPNS1, LRRC59, NCALD, SEPTIN11, TRPM3, FAU, KCNAB2, CPE, STRAP, TUFM, ADGRL2, NCAN, KIF2A, DOCK9, PPFIA3, FDXR, MTHFD1, NDUFB8, SYNGR3, CTNND1, GDAP1, SMPD3, AGPAT5, ARL8A, ACADM, VPS13A, CHMP2A, MRPS28, PGRMC1, GRK6, NIT1, CAMKK2, RTN4, CD81, ABHD10, CTSB, PSMC6, RPL18, UBQLN2, TRIM23, PDIA3, AIFM1, TPM1, DAD1, CDH11, PTPRS, TMOD2, BANF1, WDR47, MGRN1, IDH3B, PSMB2, ASPSCR1, MT3, WARS1, CSPG5, DLGAP2, HSPD1, WDFY3, SAMM50, RTRAF, SEPTIN5, KCNQ2, ARF6, DLGAP1, VPS26B, LARP1, RPL8, MRPL14, ALDH7A1, CTBP1, ALDH1L1, SLC25A5, ZFYVE1, SORBS1, LNPK, TUBB2B, SHANK3, GSR, ARL3, LDHB, DDHD1, CYRIB, GBE1, DNAJA3, CYFIP1, SYT12, GAS7, TAPT1, THEM4, PREP, HNRNPA1, VCAM1, CPOX, EPN2, MT-ND4, DAAM2, RAB5B, CEP170, TOMM6, PPM1A, DOCK4, STX1B, DERL1, ACLY, STUM, SLC8A2, PSMD9, ATP6V1G2, SEC11A, PDPR, CPNE4, HMGCL, DHRS7, ACAD8, ETF1, ATXN10, GLS, ARHGDIA, PLPPR2, CSNK2A1, DNAJC13, MTCH2, IDE, SCAMP3, CLTC, PI4K2A, GNA13, CAB39, GPM6B, SLC25A27, PPP2CA, RPL30, RGS12, ERMN, ENO1, POR, PTPN9, CAT, EIF2S1, AP3B2, COPS5, ARMC10, PSD3, PEG10, PPTC7, IARS2, KCNA2, RPS14, FRRS1L, PMPCA, PAK3, SCAMP5, RPL28, NDUFS4, NNT, FUNDC1, ADAM22, ATP5MK, ABAT, RWDD1, GPI, ADSS2, CCT4, SLC25A13, ISLR2, EEF2, ATP5MF, ACOT11, GRM5, MOG, ADGRL1, AHCY, CUL1, SLITRK1, NPTX1, SLC25A10, AUH, YKT6, LINGO1, TMEM132A, DCTN3, VAC14, PSAT1, LONP1, PITPNM2, TOMM70, COX4I1, MAPK8IP3, CNRIP1, MAIP1, PPIB, ATP5PF, DECR1, ASS1, STAM, PRDX4, TRAPPC3, PFDN6, CACYBP, ATP5F1E, ABR, DDX6, GUCY1B1, CLPTM1, MICOS13, BASP1, NDUFB5, CSNK2A2, FSD1, MPP1, NDRG2, DDX5, GRIN2B, VPS52, AARS1, PRKCE, AGPAT1, SRGAP3, COPS2, SPECC1, SLC3A2, SORCS2, ACOX1, RAB3D, PCBP1, PRKCG, POLDIP2, PCDH9, SESTD1, ALDH1B1, ARHGAP44, KALRN, NEDD4L, GUK1, FAM81A, CBR3, DIP2C, YWHAZ, RPL32, TIMCC, HPCA, HOMER2, PSMD13, UBA1, ADSS1, ALDH6A1, CAP1, GFRA2, IDH2, MRPL12, SLC12A2, SPTBN2, DNAJB2, SNPH, CD82, GRIA1, ZDHHC17, GMFB, FAM228B, ATP6V1E1, PLCXD3, MRPL47, TRAPPC2L, PPP3CB, SLC9A6, PRMT5, PTPN5, FKBP2, AQP4, PAK1, PPP1CB, NRXN2, SNAP91, LAMP2, NUCB1, WDR48, RAC3, ANK1, COX6C, ENSA, TMX1, RMND1, PEBP1, SGTB, PYGM, GRIK2, PSME1, RAB3C, CLYBL, NDUFV2, PODXL2, RHOT1, ANXA7, KIF5C, PSAP, NDUFA13, PCK2, S100A13, RAB1B, EIF4G2, RRAS2, DGKB, CSRP1, HACE1, SLC12A5, EPB41L1, TXNRD1, TAGLN3, YWHAG, NDUFA1, RAP1GAP, INA, PSMB1, TSFM, KLC2, RGS7BP, HARS1, CORO1A, ADGRB1, CCDC136, DLD, RABL6, PTPRA, NEFL, SLC6A1, DENR, RIMS1, UBE3A, UBA5, PRDX5, MAP2, ITPR1, PNP, NEFM, CEP170B, SLC25A18, ACYP1, TALDO1, RAPGEF5, RAP2A, MT-ND5, NIF3L1, CBR1, LYRM4, ABI1, PPP1R7, NUDT2, SMAP1, COX5A, RIN1, NRXN3, ARRB1, NEGR1, SEC22B, C2CD2L, DST, MT-CO1, ATP2B4, DNAJC11, ATP6V1B2, CALR, MCU, KPNA3, PPP5C, CACNA1A, ADH5, SORT1, RPS13, GIT1, EXOC8, PSMD5, MFF, RUFY3, RAB27B, RAB1A, VWA5A, RIT2, ATP1B3, NSMF, ATP6V0D1, PDAP1, HINT1, ROGDI, TMOD1, PNPLA8, PABPC4, FAIM2, ACTR10, CNDP2, COPA, MACROD2, PREPL, PIN1, RUVBL2, MTMR9, PSMD6, DNM1L, PRXL2B, TIMM29, UQCRC1, ENDOD1, DYNC1I1, PSMA6, SYNPR, CHCHD3, NLGN2, APP, ABCG2, PAIP1, GAD1, HK1, CD200, CBR4, RNF14, BCS1L, UQCRH, PLD3, PSMC4, SH3GLB2, NOS1, AMPH, PGK1, AFDN, NCAM2, KCNJ11, TRMT112, BRSK1, CCT2, ATP6V1H, MIGA1, DOC2A, EZR, ETFA, WDR11, CADM2, RAB3B, ETHE1, PFN1, GK, LRRC47, FAF2, HMGB1, NTNG1, SUGT1, SLC25A3, GPRIN1, ZNF365, LRRC7, CTNNB1, VPS29, GART, ME3, PDP1, RDH14, SGSM1, CSNK1A1, TRIO, CHORDC1, PSMB5, PGAP1, ARHGAP21, CACNA2D2, RAB23, PPP1R9B, MOCS3, VPS35, TFRC, GNG4, COPS3, NAXE, ALDH18A1, ACO2, PYCR3, ANXA11, NRCAM, MAP2K6, PLPBP, PGP, SYNPO, SCN3B, NDUFB3, MAT2A, RAB9B, LRFN4, VPS50, KCNA1, DYNLRB1, HNRNPD, CYSTM1, GSTM1, IGSF11, PSMD12, VARS1, SLC32A1, DHRS1, TMED2, PTP4A2, RAB39B, RTN1, WASF3, SLC6A11, STXBP5, F3, TM9SF2, LPCAT1, HTT, RPL4, ATP6V1F, ATIC, DCTN4, ACTR3, HACD3, ERLIN2, FIBP, SACM1L, TBCE, NIPSNAP2, PSMB6, RALA, RAB3A, TUBA4A, EMC1, SCAMP1, SCP2, RAP1GDS1, CACNG8, PFDN2, LYPD1, RPS21, OGDHL, ATP5PO, SLC12A9, PFKP, PRKCA, S100B, RAB11FIP5, SNX12, TOMM40, SEC23A, SULT4A1, ACTB, AVL9, SCN8A, PTPRE, EPHA4, CCT7, ACP1, TM9SF3, SLC2A1, FAH, GRM4, CS, LRRC8C, RAB18, TPPP3, EXOC4, SLC22A23, EPN1, MPDU1, RAB5C, OMG, CRTAC1, PSMB4, PCCA, NARS1, IMPA1, PTPA, ST13, NDUFAB1, PPP1CA, KCND2, SCAMP4, ITPKA, SH3KBP1, CLDN12, ASRGL1, PIP4K2B, CYB5R1, BPNT1, MAP4, SRCIN1, OXSR1, ILK, GUCY1A2, STXBP5L, ELOB, NDRG4, TRHDE, VDAC3, CYB5R3, GSTO1, RHOB, DIRAS1, GLO1, CALU, RPSA, DCAKD, RPL36, BEGAIN, LRRC40, EGFR, ELFN2, SPTB, SCYL2, NEFH, SLC9A1, PCLO, FNTA, RPL27, RTN3, VPS26A, OSBPL1A, P4HB, NAMPT, KIF21A, EEF1A1, SRC, HOMER1, CHCHD6, GNAQ, PTPN2, STMN2, GRID1, HYCC2, FARSA, ITPR3, PLXNC1, NFS1, CYRIA, ATP1B1, NPEPPS, MT-ATP8, SEC31A, FBXO41, DHRS4, TMEM178B, KTN1, PDK2, CORO1B, STXBP1, RASAL2, SLC30A1, DBNL, ALG2, SNX1, MPC2, SUPV3L1, NDUFAF3, KCNMA1, CAMK2D, XPO7, ARL6IP1, TPBG, UBQLN1, EIF4G3, NRBP2, CACNA2D1, MTX3, HPCAL1, DPYSL3, CCDC127, WDR77, CAPZA2, RAD23B, TMED7, PIP4K2A, IGBP1, THSD7A, FKBP1B, ATP6V1A, MYO5A, MGLL, MTX2, DIRAS2, STRN3, ADD2, CASKIN1, TFG, PLGRKT, GDI1, ABI2, DIP2B, MAPT, GPD1L, EHD2, MFSD6, RPL21, RPL14, PPA2, VPS13C, OPCML, MPV17L, YWHAB, PLXNA1, DCLK1, YWHAE, ETFDH, DTNA, ARPC3, TBL2, DCUN1D1, LGI1, GNA11, TESC, PSMD11, SLITRK5, STMN1, PRMT1, DLST, CHN1, SLC4A4, CTTN, CNTN2, IPO7, DLGAP3, KIF5A, ARL15, PCYOX1, USP14, LYNX1, MTMR2, EHD1, CASK, SDHD, GNAZ, CKAP5, DNAJC6, PGD, FKBP4, CYTH2, SPATA2L, SLMAP, DNPEP, HSPA12B, EHD3, MICU3, PSMC1, SUCLA2, ADD3, SYN3, SDCBP, CACNB1, TOMM40L, PIK3C3, TPP1, RANBP1, RAB5A, ALCAM, CRELD1, TENM2, TRAPPC6B, CLU, ACADVL, EPB41L3, GJA1, MAP2K1, MAP1B, KGD4, MYO6, ACAT1, IQSEC1, MARK2, TTC1, YARS1, RPL13, PRDX6, AP2M1, TMEM14C, LRPPRC, PGRMC2, CALCOCO1, GID8, CRMP1, TOMM20, ARMC1, SYNGAP1, DGKQ, MTDH, GGT7, DBT, ERGIC1, ACTR1A, ME1, PCYT2, GAK, EIF1, RIC8A, PPA1, ENO2, TXNRD2, EIF3C, SBF1, MECR, CADM3, HIBADH, NDUFC2, EML1, COX7A2, SLC4A8, RPLP0, BAG5, PLLP, SVOP, TRIM9, NDUFS8, EPS15L1, WASL, TTYH1, RPL23A, ABCD3, ABCB8, SDHA, CDC42BPB, ETFB, EFHD2, SNX27, GPRC5B, GLRX, CFL1, KPNA1, NCDN, BIN1, ADCY5, AKAP7, GFM2, AHSA1, PEPD, STK39, UQCRFS1, PKP4, PLS3, NUDC, GABRA3, ADGRB2, LRRC57, RAP1GAP2, RMDN3, PABPC1, NDUFS7, SLC25A23, GNAO1, DNAJB11, VAMP2, NRXN1, NDUFB1, PCBP2, DLAT, GNG3, RPTOR, PSMA5, RPN1, ESD, MAPRE3, CCT3, HSPE1, PHB1, HCCS, PYGB, PDCD6, RPS3A, L1CAM, CADM1, CNR1, QDPR, GSTA4, TECR, ATAT1, ARHGAP32, DCTN5, CCT6A, TRIM2, TMEM126A, PI4KA, STOML2, C1QB, GRIN2A, HYOU1, GRPEL1, JUP, HADHA, WIPF2, GABRG2, DBN1, COPS6, VAT1L, PDIA4, TPD52, UQCR10, PFDN4, RHOG, PCDHGC5, RIMBP2, ATG9A, TIMM50, GNL1, TIMM9, PRNP, PCSK1N, ACTR2, MLC1, SNX6, ELMO2, PTPN11, LMBRD2, UBXN1, ERC1, CCER2, HNRNPU, ARL8B, RAP1B, BCAS3, CEPT1, TJP2, COA7, HINT3, TMEM109, NRBP1, CAPRIN1, TCP11L1, S1PR1, NCSTN, KCNC1, TOMM34, ATP2B1, GNAS, FASN, ADAP1, MBP, PDHX, NBEA, CDH10, TTYH3, SNTA1, PRKAB2, GPC4, SEPTIN7, PIP4K2C, TUSC2, MON2, ATG4B, STX16, NDUFA7, SLC27A4, PPP1R9A, PPP1R12A, AGL, NAP1L1, CNTNAP2, RACK1, OSBPL8, APOO, NDUFA8, SV2A, CDH13, PRKAR1A, RTCB, RAB30, VDAC1, VAMP1, ACYP2, PIGK, PTPRD, DPCD, EIF4H, NTNG2, DPYSL2, APLP2, SARM1, PDK1, FKBP1A, MAOB, PIK3R4, CRK, RGS6, PRKCSH, NIPSNAP1, SH3GL3, CAMK2A, OCIAD1, PLXNB1, NDUFA11, CRTC1, AP1S1, ALDH5A1, KRAS, DSTN, AP1M1, ARPC5L, PRUNE1, YWHAQ, GABBR2, SLC22A17, PSMA7, TNC, CHL1, MDH2, CCDC177, GNAI3, PRKG2, VTI1A, CUL5, CRAT, COX6B1, GLUD1, RASA3, TMCC2, NLGN3, MTCL3, PTPRG, MTX1, CACNA1B, BCL2L13, TMEFF1, MPST, RFTN2, DDOST, SGTA, MAPK15, MYLK, MIX23, DLG2, DNAJA4, ARPC4, CHADL, ALDOA, CXADR, TARDBP, BRSK2, SAR1A, PHF24, MRAS, WASF1, PITPNA, COASY, MTCH1, CISD2, PPP2R2A, MTOR, TKT, SIDT1, FECH, KBTBD11, RPL17, DGKE, LY6H, GFM1, ATP8A1, NTM, TECPR1, HTRA2, ATP1A1, S100A1, ACTN4, RYR2, PTK2B, GNG7, GPX4, OPA1, KLC1, UQCRB, PSMC5, EIF5, PSMD1, SCG2, ATP5F1B, GDA, PSMA4, GIPC1, PGS1, PPP2R5E, CUL2, OAT, ATP2A2, MAP1LC3B, FARP1, DTYMK, PRDX3, MRRF, MPI, PSMD4, TBCB, IGSF21, WDR13, CTSD, TUBB, FNTB, EMC6, TIMM13, SNAPIN, NOL3, RPH3A, NT5C3A, GAPVD1, FLOT1, MARK4, MRPS27, SLC44A2, RPS9, FAM131B, CNTN1, AKR7A2, NLGN1, PICK1, IQSEC3, ACTN1, MBLAC2, GRM3, STIP1, NECAP1, NIT2, RAB6B, PPP2R5D, UCHL1, NT5DC3, PRODH, GSK3B, NUTF2, AJM1, CANX, ATP1A2, GPS1, PYCR2, RDH11, MAP6, EEF1D, BSN, PPM1F, ARHGAP1, ARHGAP23, BCAP31, MAPRE2, GFAP, ASAP1, AHCYL2, CMPK1, ARPC2, USP5, KIF5B, CAPZA1, NDUFB7, STX1A, PKM, PTK2, SYT3, EMC4, RAB6A, ALDH1A1, BAIAP2, ATP6V0A1, ERP29, DPP6, SEPTIN6, DMTN, ABLIM3, BRK1, ADGRB3, APBB1, TAOK1, TRIM3, PGAM5, HIBCH, ASL, SLC1A4, SNAP29, ERC2, PSMD14, CNTNAP1, LTA4H, C1QBP, AK3, VCL, RASAL1, BABAM1, RGS14, EPM2AIP1, COPS7A, ACSL1, CACNA1C, TANC2, ATP6V1G1, RAB31, LAP3, GNB1, NCS1, LETMD1, ARFGEF2, SKP1, ATP6V1C1, CDC42EP4, SRM, SCRN1, SPG7, CPLX3, VPS53, RDX, MRPL46, VBP1, EIF4E, IMPACT, TRPV2, GFOD1, TPPP, GSTM5, EXOC2, IRGQ, OXR1, HINT2, LAMTOR2, GET4, HEBP1, LANCL1, TXN, ARMC8, STRIP1, CSMD2, ROBO2, HPCAL4, GOLGA7B, PPP2R5C, ECI1, RPS17, RPL3, FAM241B, ARHGAP39, PLCL2, PLXND1, TPT1, CNTNAP4, SPTBN1, MARCKS, TJP1, TNIK, HSP90B1, AP1B1, HCN4, LMTK3, PPIL1, CSNK2B, RAB4B, PEF1, TMEM65, IDH3A, NCKIPSD, ARVCF, CLPP, LYST, CDC37, PTMS, NCK2, PAICS, DMAC2L, TIMM8B, CDC42BPA, AFG3L2, MOB4, SH3BGRL2, DMXL2, UBE2N, SLK, ATP2B3, STX8, STT3B, PLCD1, NTRK3, DHRS7B, TXNL1, RPL27A, MRPL45, VAPB, CAMKV, PDHB, KIDINS220, SCFD1, SLC4A10, SURF4, SLC25A25, MMUT, UBL4A, AGPS, SLC1A3, PLEKHA5, EPHA7, DDAH2, COX7C, COMTD1, BLMH, HDHD2, P2RY12, MT-ND1, TST, GPR37, ENPP5, ENOPH1, SORBS2, ATP9A, DNAH1, NEBL, SIRT2, LGALSL, CORO2A, WRN, DLG4, RPL26, GRIA4, AMIGO1, MLST8, PCDH10, ROCK2, PACSIN2, MAP1S, SCAI, GAD2, DARS1, ARAF, GAP43, MAG, CYFIP2, CDS2, ACTR1B, STRN, ATG7, KCNJ3, RPS3, NAPA, RPS24, TSG101, CALB2, CCDC51, ISOC1, FSCN1, MAGI2, DAB2IP, PMM1, SYNJ1, ITFG1, SLC25A11, BOLA2, TMX3, GABARAPL2, SLC5A7, UBE2L3, GSN, TIMM44, CAP2, SHANK1, OTUB1, GSPT1, CRYAB, UNC13A, AGK, ME2, PSMD2, WDR54, SEPTIN4, CLTA, SLC2A3, CLEC2L, SLC7A2, RPS15A, SLC23A2, XKR4, MAP1LC3A, ADCY3, RPL15, THEM6, NDRG1, RPL10A, DNAJB1, GLUL, FLII, ENTPD3, TNR, THY1, GRM7, CACNG3, PAFAH1B2, GABRA1, NDEL1, WDR1, MAT2B, MSRB2, CD47, GNAI2, PLEC, HPRT1, ATP1B2, PPP2R1A, NDRG3, EPN3, MAOA, ATP5PB, SYN2, SYP, NSF, SIRPA, MFN2, PFDN1, ARL6IP5, ARFGAP3, TENM4, DYNC1I2, IVD, LYSMD1, HSPA5, THOP1, PPP1CC, FBXO2, RTN4RL2, CTNNA2, NUMBL, PALM2AKAP2, CMTM5, KATNB1, SRGAP2, DDB1, DGKZ, LNPEP, UBXN6, HSPH1, IPO4, KAZN, DLG1, SYT17, TUBB3, DLGAP4, CMBL, AP3M2, PLPPR4, RDH12, PCMT1, TWF1, MT-ND3
